Paper: PMC10341845
Gene lists read by software from the paper's tables and supplementary files (Rummagene). Names were converted to human gene symbols, whatever the organism studied; row order is not kept.

Column: ijerph-20-06288.pdf-0-Gene_Symbol
Genes (39): AADAT ACVRL1 AR ARAP3 ARHGAP44 ASS1 ATP11A BMP7 CACNB3 CC2D1A CCKAR CCNF CHAT CNTNAP1 CRB2 CST3 CTSF CXCR4 DAB1 DLX6 DMRTA2 DNM1 DRD1 DRD2 DZIP1 EEF1A2 EEF2K EFNB3 ENTPD1 FAS FASN FEV FLT4 FN1 FRZB GAL3ST1 GAS1 GAS7 GBA1

Column: ijerph-20-06288.pdf-1-Gene_Symbol
Genes (38): ARK2C RASGRF1 RET RTN4R S1PR2 SARM1 SCTR SEMA3F SEMA6B SH3TC2 SLC18A3 SLC19A3 SLC25A1 SLC7A10 SMARCC2 SRCIN1 SRRM3 STRA6 SYT2 TCF7L1 TEAD2 THRA TLE5 TNFRSF1A TNFRSF1B TP73 TRIM71 TRPV4 TSKU TUBB4A UCP2 VAV3 VAX1 VEGFB VWA1 WDR62 ZIC1 ZMIZ1
